Paper: PMC11663980
Source: Rummagene, which extracts columns of genes from supplementary tables. Genes are given as human symbols even where the study used another organism, and not in the table's order.

Column: mmc1.xlsx-Sheet1-Unnamed_0
Genes (7): BCL2, BRCA1, CDK1, GAPDH, RAD51, SOX2, WEE1
